Paper: PMC11421037
Gene lists read by software from the paper's tables and supplementary files (Rummagene). Names were converted to human gene symbols, whatever the organism studied; row order is not kept.

Column: SC-015-D4SC03460K-s001.pdf-12-Excited_state
Genes (7): HTR1E, PSMD1, RPS13, RPS17, RPS23, RPS24, RPS5

Column: SC-015-D4SC03460K-s001.pdf-14-Excited_state
Genes (7): FAU, HTR1E, PSMD1, RPS17, RPS21, RPS24, RPS5
